Paper: PMC9676943
Source: Rummagene, which extracts columns of genes from supplementary tables. Genes are given as human symbols even where the study used another organism, and not in the table's order.

Column: DataSheet1.docx-0-Unnamed_1; Table2.xlsx-Table_S2-Gene_symbol
Caption: Click here for additional data file
Genes (13): MT-ATP6 MT-ATP8 MT-CO1 MT-CO2 MT-CO3 MT-CYB MT-ND1 MT-ND2 MT-ND3 MT-ND4 MT-ND4L MT-ND5 MT-ND6
